Paper: PMC8999884
Source: Rummagene, which extracts columns of genes from supplementary tables. Genes are given as human symbols even where the study used another organism, and not in the table's order.

Column: ijms-23-03938.nxml--Antibody
Caption: h and then incubated overnight at 4 °C with primary polyclonal antibodies (1:1000 dilution; **Table 2**)  Antibodies used for western blottingE-cadherinKLF4NANOGN-cadherinOCT4pSMAD-2SLUGSNAILSOX2TGF-βR2TWISTVimentinZEB1β-actin
Genes (8): POU5F1 SNAI1 KLF4 SOX2 ZEB1 NANOG TWIST1 SNAI2
